Paper: PMC6011267
Source: Rummagene, which extracts columns of genes from supplementary tables. Genes are given as human symbols even where the study used another organism, and not in the table's order.

Column: 13567_2018_Article_545.nxml--Genes
Caption: defense responses against DHAV-3 infection, including TLR7, TLR3, RIG-1, MDA5, IFN-α, IFN-β, IFN-γ, IL-1β, IL-**2**  Verification of real-time PCR for some differentially expressed genesRIG-1MDA5TLR7TLR3IFN-αIFN-βIFN-γIL-1βIL-2IL-6MXOASPKRIFIT5
Genes (9): EIF2AK2, MX1, IL2, SMOC1, IFIT5, TLR7, IL6, IFIH1, TLR3
